Source: Rummagene, which extracts columns of genes from supplementary tables. Genes are given as human symbols even where the study used another organism, and not in the table's order.

Genes (159): ANLN ARHGAP11A ARHGEF39 ASF1B ASPM ATAD5 AUNIP AURKB BIRC5 BLM BMAL2 BRCA1 BRCA2 BUB1 BUB1B BZW2 C16orf89 CACNA2D2 CASZ1 CCNA2 CCNB1 CCNB2 CDC25C CDC45 CDC7 CDCA3 CDCA5 CDK1 CDKN3 CENPA CENPE CENPF CENPH CENPK CENPO CENPU CENPW CHAF1B CRYAB CTSV CYP4B1 DENR DEPDC1B DIAPH3 DLGAP5 DNAJC9 DONSON DTL E2F2 E2F7 E2F8 ECT2 ERCC6L ESCO2 ESPL1 EXO1 FAM111B FANCD2 FANCI FBXO5 FOXM1 GINS4 GTSE1 H2AZ1 HELLS HJURP HLF HMGA1 HMMR HROB INCENP ITPKB KCNA4 KIF11 KIF14 KIF18A KIF18B KIF20A KIF20B KIF23 KIF4A KIFC1 KNL1 KNSTRN KNTC1 KPNA2 MAD2L1 MCM6 MCM8 MELK MKI67 MND1 MTBP MTFR2 NCAPG NCAPG2 NDC1 NDC80 NEIL3 NEK2 NKD1 NUSAP1 OIP5 PAICS PARPBP PCLAF PHACTR1 PIMREG PKMYT1 PLK1 PLK4 POC1A POLE2 PRC1 PRR11 PSRC1 PTPRH R3HDM1 RACGAP1 RANBP1 RFC3 RRM2 RUMY2 RUMY4 SACK1A SACK1D SAPCD2 SASS6 SFRP5 SGO2 SHCBP1 SLC16A3 SLC24A4 SLC2A1 SMC2 SOSTDC1 SPAG5 SPC25 STIL SUSD2 TACC3 TBC1D31 TBX4 TICRR TK1 TOP2A TPX2 TTK TYMS UBE2C UHRF1 VSIG2 WDHD1 WDR76 WNK2 XRCC2 ZBTB4 ZNF367 ZWINT
Column: Data_Sheet_5.XLS-Supplementary_Table_5-Genes_significantly_related_to_prognosis
Caption: genes and 18 methylation driver genes were significantly associated with prognostic (P ≤ 0.05; **Supplementary Table S5**)  Click here for additional data file

Genes (274): ABCC3 ABI3 ACTN2 ACVRL1 ADAM19 ADAM28 ADPRH AKAP13 AMOTL2 ANKS1A AQP1 ARRB1 ART4 ASCL1 ASCL2 ATIC BATF BDNF BMAL2 BZW2 C1orf226 CASZ1 CCDC50 CCDC8 CCDC81 CD200 CD34 CDH2 CDO1 CEP55 CHRM1 CIT CLDN11 CLDN6 CLDN8 CLEC14A CLEC1A CMTM2 CNRIP1 COL18A1 COX6C CPEB1 CPLX2 CRTAC1 CRYAB CSF3R CYB5R3 CYYR1 DAB2 DACH1 DAPP1 DENND3 DIXDC1 DOK6 DPP6 DPYSL2 DUS1L DUSP4 DYNLT5 EFEMP1 ENAH ENG ENO1 EPAS1 EPN3 ESAM ETV6 EYA2 FAM162B FAM178B FBXO32 FGD6 FGF2 FGFR2 FKBP5 FLI1 FOXE1 FOXF1 FOXP1 FRMD4A FUT9 GAB1 GABRG3 GALNT7 GAPDH GATA6 GIPC2 GLB1L3 GLT1D1 GNA11 GPR39 GRHL3 GSDMB GSTM5 GTF2E2 HABP2 HAVCR1 HCN1 HEG1 HELB HERC3 HHIP HMGA1 HMGA2 HORMAD2 HOXA1 HOXA2 HOXA4 HOXA7 HOXB2 HOXC11 HPCAL1 HS3ST1 HSPB2 HSPB6 HYAL1 IL22RA2 INA ISL1 ITGA2 ITGA5 ITIH5 ITPKB JAKMIP2 JDP2 KANK2 KCNA4 KCNJ8 KDR KIF13A KPNA7 L1TD1 LAYN LEPR LIMS1 LMO2 LNX1 LRCH1 LRRFIP1 MAL2 MAPK13 MEIS1 MEIS2 MEST MMP13 MRPL15 MRPS25 MST1R MUC13 MX2 MYEOV MYO1B NAALADL1 NFE2L3 NFIX NHLRC1 NHSL1 NKAPL NKD1 NOS1AP NPR2 NT5DC1 NUP43 OAT PCDH10 PCDH17 PCDHB15 PDLIM1 PEAR1 PHACTR1 PIK3R1 PIK3R5 PITPNA PPM1L PPP1R16B PPP2R5A PRX PSMG3 PTGER4 PTPRH RBMS2 RECQL5 RPS8 RRM2 RRS1 RXRG S1PR1 SACK1A SCARF1 SCN4B SEPHS2 SERPING1 SFRP5 SGIP1 SH3BP5 SKI SLC12A4 SLC12A7 SLC16A3 SLC24A4 SLC25A21 SLC25A25 SLC27A6 SLC2A1 SLC2A3 SLC35F2 SLC39A11 SLC6A17 SLC7A11 SLC8A3 SMAD6 SNCA SNTB2 SOSTDC1 SOX11 SOX17 SOX7 SPARCL1 SPTBN1 SRD5A3 SSTR1 STAG3 STARD13 STAU2 STX1A STXBP6 SULT1C4 SYN2 SYNM SYNPO2L SYT7 SYTL1 TAL1 TAMALIN TBX4 TBX5 TCF15 TCF21 TDRD5 TEK TGFB2 THRA TIE1 TMEM171 TMEM179 TMEM184A TMEM88 TOM1L2 TOX2 TRAF2 TRAK2 TRIM15 TRIM27 TRIM31 TRIM58 TRIO TSC22D1 TTC39A TUBA1C TXNIP UGT3A2 WBP2NL WNK2 WNT3A ZDHHC19 ZFR2 ZMYND8 ZNF385D ZNF471 ZNF492 ZNF511 ZNF521 ZNF677 ZNF710
Column: Data_Sheet_1.XLS-Supplementary_Table_1-Unnamed_0
Caption: and 1143 hypomethylation genes. Then, 277 methylation driver genes were acquired (Figure 2A and **Supplementary Table S1**)  Click here for additional data file

Genes (21): ASCL2 CCDC81 CLDN6 E2F7 FKBP5 ITGA2 ITGA5 ITPKB NFE2L3 NKD1 PTPRH SACK1A SLC24A4 SLC6A17 SPDL1 TK1 TMEM171 TRIM58 TYMS WNT3A ZNF677
Column: Data_Sheet_4.XLS-Supplementary_Table_4-LASSO_cox_coefficients
Caption: SLC6A17, and CCDC81 (Figure 5C). Their corresponding LASSO coefficients are shown in Figure 5D (**Supplementary Table S4**)  Click here for additional data file

Paper: PMC7859522
